Paper: PMC4197186
Gene lists read by software from the paper's tables and supplementary files (Rummagene). Names were converted to human gene symbols, whatever the organism studied; row order is not kept.

Column: v1.xml-Table-Gene
Genes (12): ACTN4, APOL1, ARHGAP24, ARHGDIA, CD2AP, INF2, MYO1E, NPHS1, NPHS2, PLCE1, TRPC6, WT1
